Paper: PMC3002822
Source: Rummagene, which extracts columns of genes from supplementary tables. Genes are given as human symbols even where the study used another organism, and not in the table's order.

Column: scipharm.2010.78.79.nxml--Batch_Code
Caption: microspheres [2]. The slopes and the regression co-efficient of determinations (r2) are listed in (**Table 2**)  Diffusion exponent (n) of Peppas model and Regression co-efficient (r2) of Ketorolac tromethamine release data from microspheres according to different kinetic modelsK1K2K3K4K5K6K7K8
Genes (5): KRT1, KRT5, KRT7, KRT3, KRT4
